Source: Rummagene, which extracts columns of genes from supplementary tables. Genes are given as human symbols even where the study used another organism, and not in the table's order.

Genes (8): VSX2, SOX1, SOX2, BCL11B, ARR3, CRX, FOXG1, NRL
Column: pnas.2317285121.sapp.pdf-32-Antibody

Paper: PMC11194494
